Paper: PMC9943828
Source: Rummagene, which extracts columns of genes from supplementary tables. Genes are given as human symbols even where the study used another organism, and not in the table's order.

Column: cm9-135-2608-s001.doc-1-Gene_symbol
Caption: Supplemental Digital Content
Genes (19): C16orf54 BAIAP2L2 PLCD1 C1orf21 ADGRG1 KRT73 VEGFA CES1 KLRC2 CHI3L1 ATP5MK AK4 SNX10 MS4A14 COL18A1 CELSR3 KRT72 VSIG4 PLA2G4C

Column: cm9-135-2608-s001.doc-3-Gene_symbol
Caption: Supplemental Digital Content
Genes (10): CD86 TLR4 TLR1 TNFRSF9 CX3CR1 PRF1 CD33 TREM2 VEGFA FCGR3A

Column: cm9-135-2608-s001.doc-4-Gene_symbol
Caption: Supplemental Digital Content
Genes (10): PRF1 NFKB1 RELA CD33 TLR1 CD86 FCGR3A CX3CR1 VEGFA TLR4

Column: cm9-135-2608-s001.doc-5-Gene_symbol
Caption: Supplemental Digital Content
Genes (11): VEGFA CX3CR1 TLR10 TREM2 PRF1 CD33 TNFRSF9 TLR1 FCGR3A TLR4 CD86
